Paper: PMC8257337
Source: Rummagene, which extracts columns of genes from supplementary tables. Genes are given as human symbols even where the study used another organism, and not in the table's order.

Column: BMRI2021-9979768.nxml--Gene
Caption: Integrated DNA Technologies, Inc., USA. were designed using Primer Express software (Applied Biosystems, USA) (**Table 1**)  List of gene primer and probe sequencesNR4A1NR4A2NR4A3PGC-1αCPT1BACCβLCADPDK4HKIIPFKIL-6TATA-BOX
Genes (7): CPT1B, HK2, IL6, NR4A1, NR4A2, NR4A3, PDK4
